Paper: PMC5780481
Gene lists read by software from the paper's tables and supplementary files (Rummagene). Names were converted to human gene symbols, whatever the organism studied; row order is not kept.

Column: 41467_2017_1972_MOESM5_ESM.xlsx-Sheet1-Locus_ID; 41467_2017_1972_MOESM8_ESM.xlsx-Sheet1-Locus; 41467_2017_1972_MOESM6_ESM.xlsx-Sheet1-Locus_ID
Caption: 1 for distribution of kinship-based heritability estimates for each super pathway. This step uncovered **3**  Supplementary Data 3
Genes (15): ACADS AGXT2 CYP3A5 FADS2 NAT2 PYROXD2 SEMA4B SLC17A1 SLC22A24 SLC22A5 SLCO1B1 SULT2A1 THEM4 TMPRSS11E UGT3A1

Column: 41467_2017_1972_MOESM7_ESM.xlsx-Sheet1-Locus_ID
Caption: 2.2 × 10−10 (Supplementary Data 7), with an average inflation factor of 0.98 (range: 0.83–1.0**5**)  Supplementary Data 5
Genes (17): ACADS AGXT2 CYP3A5 FADS2 KYAT3 NAT2 NAT8 PYROXD2 SEMA4B SLC17A1 SLC22A24 SLC22A5 SLCO1B1 SULT2A1 THEM4 TMPRSS11E UGT3A1
